Paper: PMC12882300
Gene lists read by software from the paper's tables and supplementary files (Rummagene). Names were converted to human gene symbols, whatever the organism studied; row order is not kept.

Column: 12877_2025_6905_MOESM1_ESM.docx-1-Gene
Genes (10): CASP5 PYCARD NEK7 IL1A IL18 UBC AIM2 IFNA1 CASP1 NLRP3
